Source: Rummagene, which extracts columns of genes from supplementary tables. Genes are given as human symbols even where the study used another organism, and not in the table's order.

Genes (14): BCL10, CASP3, CASP6, CASP7, CASP8, FADD, LTBR, TANK, TNFRSF10A, TNFRSF10B, TNFSF13, TNFSF9, TP53, TP63
Column: bjc2013305a.nxml--Unnamed_0
Caption: apoptosis-related genes, 14 pro-apoptotic genes were significantly increased after transfection of anti-miR-106a or pre-miR-591 (**Table 2**)  Apoptosis-related genes significantly altered (>1.5-fold) by modulation of miR-106a, and miR-591Gene symbolGroups 1–3: TNF ligand, TNFR, and TRAF familiesFADDLTBRTANKTNFRSF10ATNFRSF10BTNFSF9TNFSF13Group 4: Bcl-2 familyBCL10Group 5: Caspase and CARD familiesCASP3CASP6CASP7CASP8Group 6: DNA damageTP53TP73L

Paper: PMC3721386
